Source: Rummagene, which extracts columns of genes from supplementary tables. Genes are given as human symbols even where the study used another organism, and not in the table's order.

Genes (16): E2F1, EGR1, GLI3, HDAC2, JUND, MAX, MYC, NFKB1, POLR2A, RAD21, RUNX3, SIN3A, SMAD3, SMC3, TFAP2A, TP53
Column: IRNF_45_2202264.nxml--Transcription
Caption: highly correlated with TGFB1 and NOTCH1 and plotted a network regulation chart of them (**Table 4**)  Transcription factors of TGFB1 and NOTCH1SMC3NFKB1SMAD3HDAC2E2F1TP53POLR2AMAXEGR1GLI3SIX4,SIX5JUNDRAD21MYCSIN3ARUNX3TFAP2A

Paper: PMC10132234
